Source: Rummagene, which extracts columns of genes from supplementary tables. Genes are given as human symbols even where the study used another organism, and not in the table's order.

Genes (34): BARD1, PPM1D, TP53, RAD51C, RINT1, MSH6, ATM, NF1, FANCC, ERCC2, EPCAM, FANCM, KRAS, MUTYH, MLH1, RAD50, BLM, MRE11, BRCA1, RECQL, APC, BRCA2, NBN, CDKN2A, BRIP1, SLX4, PRSS1, ERCC3, RAD51D, CHEK2, XRCC2, PALB2, MSH2, PMS2
Column: v1.xml-Table_1-Gene

Paper: PMC9063708
